Paper: PMC5084047
Gene lists read by software from the paper's tables and supplementary files (Rummagene). Names were converted to human gene symbols, whatever the organism studied; row order is not kept.

Column: nutrients-08-00661-s001.xls-Supplementary_Table_6-Unnamed_1
Caption: Click here for additional data file
Genes (83): ACOT2, ADGRF1, AJUBA, ANXA3, APRT, BASP1, CAPN6, CCND1, CD200, CD200R1, CD34, CD68, CDH3, CDKN3, CHI3L1, CKAP2, CLIC3, COL1A2, COL3A1, COL6A2, COL6A3, CSTB, DCTD, DPT, EEF1A2, ENTPD2, FANCB, FARS2, FBN1, FETUB, FSTL1, GABRR2, GLIPR1, HAAO, HCLS1, HUNK, IER3, IL1RAP, IL36G, IL7R, INSL6, IRF8, KCNAB2, LTBP2, LTBP3, LUM, NFKB2, NUDT18, OXCT1, PECR, PLXDC2, POSTN, PPIC, PRR11, PTGFRN, PTPRN2, RECK, RHBDF1, RHOH, RSAD2, RUNX3, SAMD4A, SCD, SERPINE1, SERPINE2, SGCB, SLC15A3, SLC30A10, SLC34A2, SLC39A4, SLC39A5, SLC41A3, SLPI, SOAT1, SORCS2, SPARCL1, SPHK1, SUSD2, TMIE, TPM4, TRPM5, VIM, WAS

Column: nutrients-08-00661-s001.xls-Supplementary_Table_6-Unnamed_2
Caption: Click here for additional data file
Genes (85): ACOT2, ADAMTS9, AJUBA, ANXA3, APRT, ARHGAP30, ATP11A, BASP1, CACNA2D1, CAPN6, CASQ2, CCND1, CD68, CDH3, CDKN3, CHI3L1, CKAP2, COL1A2, COL3A1, COL6A2, COL6A3, CSTB, DCTD, ENTPD2, FARS2, FBN1, FBN2, FETUB, FOXQ1, FSTL1, GNMT, HAAO, HES6, HKDC1, HUNK, IER3, IL1RAP, IL36G, IL7R, IRF8, LPIN1, LTBP2, LUM, MAFF, MAP3K13, MYCN, MYOM1, NFKB2, NOL3, NUCB2, NUDT18, OXCT1, PGM3, PLEKHB2, POSTN, PPIC, PRLR, PRR11, PTGFRN, RECK, RHBDF1, RHOH, RNF122, RUNX3, SAMD4A, SELENOM, SERPINE1, SHH, SLC13A3, SLC15A3, SLC30A10, SLC34A2, SLC39A5, SLC41A3, SLPI, SORCS2, SPARCL1, TGFB2, TGM1, TMIE, TPM4, TRPM5, TSC22D3, VIM, WAS

Column: nutrients-08-00661-s001.xls-Supplementary_Table_6-Unnamed_3
Caption: Click here for additional data file
Genes (225): AADAT, ABCC9, ABHD12, ABHD5, ACOT2, ACSF3, ADAMTS9, ADGRF4, ADPGK, AGMAT, AGXT, AJUBA, AKAP5, ALDH3B1, ALKBH6, ANKAR, ANKS4B, AP3M1, AQP1, AQP8, ARHGAP18, ARSG, ASGR1, ATP11A, ATP12A, ATRNL1, AVPI1, B3GALNT1, BAMBI, BCKDHA, BGN, BHLHE40, BHMT2, C8B, CAV2, CBX6, CD19, CD82, CDH11, CDK10, CDK5RAP3, CGRRF1, CHCHD5, CISH, CLIC3, COL6A2, COQ7, CRH, CRP, CRYBG3, CSTA, CSTB, DCTD, DDRGK1, DNAJB11, DNAJB2, DNASE2B, DNMT3A, DPT, DYNC1LI2, EBP, EDEM2, EIF5, ELK3, ELP2, ENPP4, ENTPD2, EPHA4, ERGIC3, ETHE1, ETNK2, FAAH, FAHD1, FAIM, FETUB, FIGN, FMOD, FNBP1L, FOXQ1, GALNT18, GANAB, GBA1, GJB1, GJB2, GLTPD2, GM2A, GPD1L, GPR146, GPS2, GPX8, H6PD, HACL1, HAGH, HAMP, HES6, HFE, HINT2, HP, HRC, HYKK, IGF1, IGSF10, IL1R1, IL7R, INSC, IRS2, ISG20, ITIH1, ITPKA, KHK, KLHL25, LGALS3BP, LIMCH1, LMO7, LTBP2, MAGED2, MAP4K1, MED19, MEF2C, METTL9, MPZL2, MSRB1, MTERF1, MVK, NAGA, NAGS, NANS, NENF, NID2, NLE1, NLRX1, NME6, NR1H2, NR1H4, NR2C1, NUCB2, OGN, OS9, OXCT1, P4HA2, PADI4, PALM2AKAP2, PARP6, PCDH17, PCOLCE2, PDGFRA, PDPN, PDZK1, PECR, PFKFB1, PLA2G12A, PLCE1, PLEKHB2, PLEKHG1, PLIN5, PODXL, POU2AF1, PRKD3, PRLR, PRTG, PXMP4, RAB40B, RALA, RAP2A, RASD2, RCE1, RHBDD1, RHBDF1, RHOBTB3, RND3, ROPN1, RPS27, RUNX3, SCN7A, SEC14L2, SELENOM, SERPINE1, SIGMAR1, SLAMF1, SLC15A3, SLC25A22, SLC25A44, SLC25A51, SLC27A5, SLC30A10, SLC37A4, SLC38A5, SLC39A4, SLC39A5, SLC41A1, SLC41A3, SLC67A1, SLC6A13, SLCO2A1, SLIT2, SLPI, SMAP2, SMURF2, SORCS2, SSR3, STAP2, STARD5, STAT5A, SUSD2, TAPBPL, TARDBP, TBC1D10B, TFPI, THNSL2, TJP1, TMEM120A, TMEM186, TMEM86B, TMIE, TNNC2, TNS3, TTC36, TUFT1, TWNK, UBXN6, ULK1, VEZT, VTN, WBP2, WSB1

Column: nutrients-08-00661.nxml--Unnamed_0
Caption: altered folate/methyl donor intake in at least four of the five data sets (see **Table 11**)  Genes which were differentially expressed in response to low dietary folate/methyl donor intake in the liver across multiple studies 1Gene SymbolACOT2COL6A2CSTBDCTDENTPD2FETUBFGF21IL7RJUBLTBP2OXCT1RHBDF1RUNX3SERPINE1SLC15A3SLC30A10SLC39A5SLC41A3SLPISORCS2TMIE
Genes (21): ACOT2, AJUBA, COL6A2, CSTB, DCTD, ENTPD2, FETUB, FGF21, IL7R, LTBP2, OXCT1, RHBDF1, RUNX3, SERPINE1, SLC15A3, SLC30A10, SLC39A5, SLC41A3, SLPI, SORCS2, TMIE
